Paper: PMC8695320
Gene lists read by software from the paper's tables and supplementary files (Rummagene). Names were converted to human gene symbols, whatever the organism studied; row order is not kept.

Column: main.nxml--COVID_female_ICU_vs_COVID_male_ICU
Caption: to having five and four binding site respectively in SARS-CoV-2 genome, regulated some DEGs (**Table 3**)  Differentially expressed mRNAs that were targeted by hsa-miR-29a-3p & hsa-miR-29c-3pSymbolASIC1FERMT2SDK1HBEGFCOL27A1Inhibitor of DNA binding 1, HLH protein
Genes (8): ENHO, MAPK10, LPL, PER1, DDX3Y, FIGN, C1orf226, HRK

Column: main.nxml--Unnamed_2
Genes (5): ASIC1, COL27A1, SDK1, HBEGF, FERMT2

Column: mmc2.xlsx-Down-Gene; mmc2.xlsx-Down-Unnamed_9; mmc2.xlsx-Down-Unnamed_10
Caption: mature miRNAs at various locations with direct binding sites throughout the SARS-CoV-2 reference genome (**Supplementary 2**)  Supplementary 2
Genes (108): LRRC70, BNIP5, NXNL2, CYP4F2, CA12, ARG1, DDX3Y, NECAB1, SPATC1, CDK5RAP2, IL10, PFKFB2, TAAR1, PGM5, PPM1N, BICDL2, GALNTL6, SLC1A3, PCSK9, SAMSN1, CLCN1, CD163L1, DNAAF1, CCNA1, ALOX15B, CD274, PPP1R17, FERMT2, DSP, FAP, ST8SIA5, PPP1R11, CCDC144A, ADGRG2, RGMA, PLSCR4, AP3B2, SH2D4A, MMP15, CLRN1, P2RY14, HGF, EIF1AY, SPESP1, COL27A1, ZFY, NECTIN2, NOS1AP, MMP9, HPR, ANKRD22, ITGB4, SCN5A, VNN1, SMIM11, TMEM54, CYYR1, KLF14, NUP210L, C1orf226, IL18R1, CHIT1, RPS4Y1, SORCS3, AKR1C1, RAB3IL1, CHMP4C, CYP19A1, TIFA, TIPE3, USP9Y, ARNT2, RBPMS2, RGSL1, TIMP4, CD177, DEFA3, IL1R2, IGF2BP3, MARF1, UTY, C9orf152, HPGD, ZNF366, PCOLCE2, SLC9A4, ETV7, ITGA7, SYNC, LPL, FOXC1, SHOX2, KDM5D, XCR1, RPS4Y2, AIM2, DLC1, LYPD2, GPR84, IFIT1, TPSAB1, TMT1B, TMSB4Y, MBOAT7, KCNMA1, APOL4, LOC102723475, SMPDL3A

Column: mmc2.xlsx-Total_lnc-Unnamed_0
Caption: mature miRNAs at various locations with direct binding sites throughout the SARS-CoV-2 reference genome (**Supplementary 2**)  Supplementary 2
Genes (141): SORCS3, TMSB4Y, NECTIN2, MAP7D2, HEPH, PNLDC1, NXNL2, MARF1, SPATC1, KLF14, CYP19A1, ITGB4, APOL4, FOXC1, MYCBPAP, ALAS2, SFRP5, HBG2, GPR84, ID1, SCN5A, ARNT2, LPL, AIM2, CTSE, TMT1B, TIPE3, KRT1, FERMT2, ZFY, FAP, UTY, CAV1, CCNA1, SLC1A3, TPSAB1, KDM5D, PCSK9, IGF2BP3, LRRC70, TDRD12, PCOLCE2, LYPD2, DDX3Y, IL1R2, HLA-B, GALNTL6, USP9Y, SGIP1, PGM5, ANKRD22, ZNF366, SHOX2, BNIP5, GLDC, CA12, KCNMA1, HBEGF, PFKFB2, DIPK2B, CLRN1, EIF1AY, ITGA7, PLSCR4, RBPMS2, DEFA3, MMP15, DLC1, CYYR1, CDK5RAP2, PPP1R17, CCDC144A, TAAR1, P2RY14, PLA2G2D, SPESP1, PRSS16, AP3B2, CA1, DSP, DES, CHIT1, PPP1R11, ALOX15, HBG1, CD163L1, RGSL1, SYNC, MMP9, KCNJ10, CCL25, MBOAT7, SMPDL3A, TMEM54, ETV7, MTUS1, HPR, SH2D4A, HGF, ARG1, RPS4Y1, ZNF683, TIFA, VNN1, RGMA, HPGD, C1orf226, CHMP4C, SAMSN1, TIMP4, NPTX1, RGS13, PPM1N, AKR1C1, FAM9C, C9orf152, CD177, SMIM11, DNAAF1, IL18R1, XCR1, ST8SIA5, RPS4Y2, SDK1, IL10, LOC102723475, RAB3IL1, ASIC1, BICDL2, NUP210L, CD274, NOS1AP, CLCN1, CYP4F2, IFIT1, ADGRG2, PAQR9, COL27A1, NECAB1, SLC9A4, ALOX15B

Column: mmc4.xlsx-TTTY14-Interactor2
Caption: Supplementary 4
Genes (857): NEO1, CTTNBP2, WDR7, PRDM15, CDK11A, CHIC2, CDK13, MYT1, LRPPRC, NWD1, ELAVL1, SETBP1, ANKLE2, ZC3H13, NKTR, ADCY10, AEBP2, MEX3C, MYOM3, ABCA9, UACA, ARID4B, NLRP6, SIRT1, CEMIP2, ATP10B, GLI3, TARBP1, LMTK3, SCRIB, TRPM2, C14orf93, PKD2, RIMBP3C, PDE3B, TMF1, ARHGEF28, KCNA6, MORC1, ERG, FOXA1, EIF2AK4, SPATA31D1, STAG1, PRAM1, BRWD3, TRIM52, UNC13B, YTHDC2, IQGAP1, GJD4, ZBTB7C, PTPRG, SMC3, UBAP1L, TMC1, CLTC, CFAP74, BIVM-ERCC5, HNRNPUL2, AKAP12, CPD, ABCC11, INO80, KLF9, TNS3, CHGA, KRT28, WASHC2C, NWD2, ROCK2, RIMBP3, SLIT2, EVC2, SHROOM4, CSRNP3, ADGB, RAD21, KIF27, SACK1G, RFX1, EVA1C, WASHC2A, PTPRU, FLT4, POLR1A, ASXL1, KLF3, YTHDF1, STAG3, FBLN2, GGT6, KDM5C, WNK3, MLEC, FAM9A, TNNT2, TEX14, CDC42BPA, FHAD1, SOS2, TMEM132E, SLC4A1AP, XRN1, CC2D1B, ADGRB3, BRD4, NCAPD3, PPARGC1B, MED14, KIF15, WDR97, BICRA, LARP1, DLC1, FANCD2, ARHGAP5, TNIK, ATP7B, VGF, EEA1, KDM4F, IRF1, TOP2A, SPATA31E1, DCAF11, ZRANB1, RBM10, CC2D2A, LRRC59, PIP4K2B, SPATA31A7, SAFB2, HSPA1L, ANKRD26, FOXD1, HDAC2, E2F6, CCDC144A, LIN28B, CARD14, DIP2C, SMARCA4, C1orf167, WDR17, NHSL1, DCAF8L2, TSLIG3C, ANKRD36B, RSPH4A, SETD1A, MYO5B, RAB3GAP2, FOXO3, BLTP3A, EPRS1, NSD3, MAX, FBXO41, RGPD6, SMAD2, FBLN1, SBNO2, TOP2B, CAMSAP2, SSH2, SCAPER, RBBP5, YTHDF2, RERE, MED1, MBNL2, PRDM11, CADPS, HSPA2, ADGRL3, PHLDB1, LMO7, MAP3K4, TIA1, CEBPA, TRIM26, TOPAZ1, EZH2, TECPR2, GCC2, C19orf44, PLEKHD1, ZMYM3, CYB5R5, ZFYVE9, SENP3, ADGRF5, KNSTRN, KIDINS220, EIF3G, CREB1, ARHGEF5, ARHGAP35, FNBP4, MYO3A, CEP152, TRPM1, POLA1, TCP11L2, MAP3K1, RPGRIP1L, TTC21B, CHD8, ATAD2B, HSPA5, PRR36, TP53, AGL, GGNBP2, NUP160, COL17A1, FUS, ARHGAP23, VWDE, CCDC180, HMGXB3, IQSEC2, ABCC9, ORAI2, CUX1, ZNF281, ANKRD30A, MARF1, CPSF1, RUNX1, SPATA31A3, RBM6, SETD1B, HAP1, ITSN1, KNDC1, TTBK1, ERICH3, SHOC1, SUZ12, FBXO31, PHLPP1, NCOA1, USP32, KATNIP, NCKAP5L, RALGAPB, SLAIN2, SMG6, MBD5, NUTM2E, JPH4, ROCK1, DLX1, TTC21A, ZNF772, PPRC1, VEZF1, TIAM1, PXDN, PTPRK, CSTF2, ABCA6, COL16A1, KRT27, AHDC1, GRWD1, SAP30, NLRP13, DIP2B, AFAP1, PPP6R1, FOXP2, MXI1, RPRD2, SNAPC4, ABTB2, DAPK1, KTN1, DEPDC5, CUX2, HOXC9, IQGAP3, NME9, USP21, STRC, USP31, MAZ, ABCC5, MSH6, NUTM2B, DMRT2, CD163L1, ATRN, SHANK2, CLASP1, LTBP4, PRDM2, LAMC3, EMILIN1, ZNF280D, SUGP2, CAMTA1, JCAD, CEP170B, MYT1L, NAIP, SOX12, VPS72, NLRP2, TAL1, CEP162, TOM1, ERBIN, CFTR, ESF1, MPHOSPH9, DIP2A, PLCH2, COL22A1, SAMD9, ERCC6L2, DNMT1, CLTCL1, KIF20B, RGPD8, ANKRD50, NFAT5, MYC, PPP1R15A, ADGRL2, DRC8, ARAP1, NBPF8, SPHKAP, CFDP1, PLEKHG3, BTG4, KDM5D, MROH2B, LRRC9, CHD7, ROBO2, NALCN, CLSPN, MADD, PLEKHG1, LAMC1, ABCC10, OSCAR, PCF11, ETS1, CARMIL1, TFDP1, SIGLEC1, NANOG, TIMELESS, ATP1B4, POLR3GL, PREX2, EFCAB5, ILDR1, KIF14, GLI2, SYCP2, POGZ, CFAP70, CARMIL2, NACAD, NPHP4, ARHGEF12, SLC52A1, PANK3, A2M, DCC, ZNF777, NEURL4, AMPH, NEUROD1, SCAF11, HECW2, ZNF608, TIAL1, DIPK1C, EIF4G3, PER1, ARHGEF11, PLXNC1, COL14A1, YY1, TSPY4, RUSC2, PRG4, CARD11, NES, PLPPR3, PTCH1, OTX2, RAPGEF6, ZNF335, CABP2, LTN1, EIF4G1, BCAN, RICTOR, THSD7A, TRH, PBRM1, AKNA, PARP4, CDC42BPB, NFKB1, ITGAE, UBR1, RIMS1, DHX57, EP300, PIK3C2B, PSME1, SOX2, FYCO1, BAZ1A, SYNJ2, CLIP1, RGL3, KANK4, EHMT2, MRC2, RAPGEF2, BCORL1, ASXL2, MAST1, CELF2, YTHDF3, CHMP7, HIRIP3, PTPRT, NUTM2D, IQGAP2, USP6, PIAS4, ATAD2, PUS7, ARHGEF40, CDC42BPG, ADAMTSL3, FRMPD1, DKC1, ATP10A, MAGI3, CTCF, FAM50A, SKIC3, USP54, CPS1, DENND4B, SHROOM2, CCDC7, LRRIQ1, HFM1, UNC5CL, FMN2, TESK2, STAC3, REST, ST20-MTHFS, ATF3, MIA2, ANKAR, YEATS2, MON2, ZNF83, NRK, ZNF326, CEP164, ADGRB2, SLIT3, CUL7, SMARCA2, MROH2A, SMC1A, LIN28A, BLM, UPF1, ANKRD24, IFT172, PROSER2, EDC4, FAM135A, CCDC141, RIMS2, POLR3A, CCDC9, ALK, ARID3C, EIF4A3, CHD2, PMFBP1, PIK3C2A, EID1, SPATA31A6, NRXN3, SCAF1, CDK12, KIF1A, CABP1, DISP2, KCNH5, PNPLA6, EIF3A, PLCH1, PLEKHG5, ADAMTS13, MROH1, CFAP418, PUM2, DNMBP, NFE2, SRF, ATXN2, DISP3, BAZ1B, TDRD9, BARX1, HDGFL2, SNAI2, ABCA5, SOCS7, FIP1L1, STRN4, SUPT6H, HDGF, PLEKHH2, CDCA8, LMOD2, THRAP3, NGDN, TERF2IP, KLF1, SLC24A1, LRRC7, TOM1L2, NUTM2F, PLB1, LMTK2, ESCO1, FMN1, SLIT1, MAP2, ANKRD30B, IP6K1, PIK3C2G, RNF17, DISP1, BTBD8, CFAP65, NOS1, UGGT2, MAFK, URB2, ZNF644, CHIC1, USP47, ARHGEF25, PDS5B, TARDBP, STK26, PAK3, USP19, HRC, RAD54L2, CNOT12, TSPOAP1, RXRB, RGS17, BRINP3, ZNF12, DNAJC5B, PZP, PPL, ZFYVE16, PSIP1, POLK, HEY1, CCDC61, ABCA8, POTEA, RRS1, THOC2, RGS12, ZNF518A, KDM6B, TUT7, SPAG9, INSR, KDM5B, SPATA31A1, CDCA7, COL5A2, IGF2BP3, LTK, HOXA6, TASOR, CHRNA2, NUDT16, ABCF1, KCNH8, ABCA10, BLTP3B, KIF24, SLC12A5, PRAG1, TEAD2, PEG3, ERCC6, CCDC18, RB1CC1, RTL1, PTBP1, SMAD1, WAPL, EHBP1L1, NFYC, DUOX2, MET, TNR, NISCH, MAP3K19, A2ML1, ZC3H6, SLC26A8, PRX, THEMIS, COL18A1, PIK3R4, TMEM131L, CGNL1, KIAA0232, SIN3A, DNAJC5, NCOA3, ZMYM4, TAF1, RSF1, CAMSAP1, USP35, ZNF692, ZNF395, HECW1, PLEKHH1, NRXN1, KIF1B, ARAP3, KDM4A, UBTF, TRO, IGF1R, CPSF6, SRPK2, WRN, TCOF1, TULP4, ONECUT3, MYOM2, PTPRM, FHOD3, CASKIN1, WDR62, QTRT2, KIAA0586, FGD6, WASL, SMAD4, L3MBTL2, ETV1, TET3, PPM1G, GRIN2A, TONSL, NGLY1, SPATA31A5, ARHGAP31, GATA1, PEAK1, ZBTB10, KIF3B, SHPRH, MINK1, GABPA, CDK19, CECR2, MAGI2, CNTLN, AQR, IDI1, GC, EIF4G2, NUTM2G, POLR2A, SBNO1, TBX22, SYNJ1, XIRP1, ERBB3, MST1R, ABCC2, KIF7, COG3, NUTM2A, NPHP3, MAGI1, CROCC2, IFT140, TUT4, ZFTA, DCAF1, LMTK1, NUP153, ACE, AXIN2, ABCC8, NEXMIF, SIRT6, DDX17, KIAA1210, GRIN2B, ZNF142, MAFF, KIF21B, CADPS2, ABCC6, DHX29, CARD10, VPS8, MYO5C, ALS2, KDM2A, CCNB3, ADRA2B, SUPT5H, HNRNPC, NBPF1, C3, CABLES1, PABPN1, TOPBP1, FOXP1, NRAP, TEAD4, ARMH4, CRB1, AMOTL2, ILDR2, TRIM41, NPC1L1, PTPN23, ADAMTS12, CCDC88B, WIZ, DGCR8, TRAK1, MED12, AR, SIPA1L2, PCGF6, MTUS2, PHF8, ROBO1, CERK, FAM135B, GPATCH8, CNGB1, RRBP1, CD109, KDM5A, GOLGA3, ABCA3, MYOM1, NIPBL, HNRNPM, GEMIN5, KANK1, CPAP, POGK, TRPC5, LTV1, XPC, UNC13A, TRAPPC8, AFF2, DDX3X, PREX1, ABCC3, LRP6, UGGT1, NCOA2, RBM33, ARHGEF10, ZEB1, CRYBG1, CCER1, KIF13A, FYB1, ADGRL1, SYNM, ABCC1, MSH5, GAPVD1, LRRC37A3, NLRP1, RAPGEF3, NUP155, ADAMTS2, MRE11, KIF21A, BCL9L, QRICH2, NPAT, EFCAB6, CEP170, DROSHA, MAFB, SAMD9L, ADGRB1, PHF23, RANGAP1, P3H3, HDAC6, MYO15B, NPM1, MTCL2, MLH3, CEBPB, NSD2, CFAP43, CHD1, NINL, GPRASP1, ITSN2, SP1, ATP7A, SETD5, MAPKBP1, PPIP5K1, AMER1, FGD5, TXNDC2, ACIN1, TRPM3, TMEM94, PHRF1, RIMBP3B, FANCA, APLP2, RBPMS, PLA2R1

Column: mmc4.xlsx-LINC01505-Interactor2
Caption: Supplementary 4
Genes (825): TIMELESS, SPATA31D1, SMAD2, CSTF2, RBM47, JPH4, NCOA1, PGR, CDC42BPA, HNF4A, RALGAPB, USP32, BRINP3, ASXL1, PER1, KIF14, ATAD2, MYO15B, ABCC11, PAX5, ATP10B, MAP3K1, DIP2A, KIF1A, XRN1, GGNBP2, RAD21, DRAP1, ZNF335, BCAN, YTHDF1, SMC3, ARID4B, RIMBP3, CPSF4, ERG, YTHDC2, CLTC, PZP, CC2D1B, TARDBP, FBXO31, MED1, CPAP, PIK3C2A, CCDC18, AQR, DCC, PLA2R1, EIF4G1, MORC1, ABCC5, RAPGEF6, DROSHA, TRAK1, PPL, MED14, ROBO1, TCOF1, COL22A1, AMER1, MYOM2, LRRC7, NCOA2, SIRT6, PEG3, CEP162, JCAD, MINK1, CDK19, PHRF1, STAG3, TOP2B, TESK2, AGO1, CDC42BPG, ARHGEF11, TOPBP1, MAFF, LMOD2, CGNL1, ANKLE2, REST, ARHGEF12, BAZ1B, E2F4, PRDM1, PPARGC1B, RPGRIP1L, HRC, MROH2A, HOXC9, QKI, LAMC1, TOPAZ1, USP47, WDR62, SLAIN2, AGL, NEURL4, DLX1, TAF15, CHD2, ITSN2, EP300, XPC, DEPDC5, RUSC2, SMARCA2, COL17A1, TMEM131L, STRC, NUP155, TMF1, NEUROD1, KCNH5, PPP1R15A, A2ML1, MLEC, KAT2B, DNMBP, EIF2AK4, SNAPC4, ZNF143, BCL6, PNPLA6, CSRNP3, ABCF1, NISCH, TRPM3, EFCAB5, NES, BRCA1, ZC3H13, ERBIN, KDM5C, FOXP2, DISP1, EFCAB6, DCAF8L2, RNF2, ZEB1, CAMSAP2, TRPM2, ESCO1, CDK11A, TNS3, UBAP1L, ANKRD30A, ATAD2B, ARAP3, SPHKAP, EHMT2, PTBP1, NHSL1, SRSF1, ETV1, CHIC1, PLEKHG5, HECW2, HIRIP3, FHAD1, WIZ, SHPRH, NANOG, DIP2B, MAGI1, PTPRK, NUP153, WDR33, IQGAP3, MRE11, SUGP2, KIF7, KIF3B, SMAD1, CELF2, PIP4K2B, RAB3GAP2, FGD6, MON2, ETV5, SBNO2, C1orf167, UACA, NLRP13, SOX12, ANKAR, NR3C1, GRIN2B, AFF4, ADGRL3, AEBP2, NPC1L1, SCRIB, WDR7, NFYB, FOS, TEAD4, RIMBP3C, ABCA5, RGPD8, PTPRG, CUX1, PHLPP1, EIF4G3, PLEKHH1, CFAP65, IDI1, WRN, NME9, IRF4, DCAF1, JUND, MAGI2, MIA2, L3MBTL2, TNR, USP6, ABCA10, SHROOM4, HDGF, SETD1A, NOP58, ZNF384, SBNO1, ARHGEF5, MTCL2, MAX, ARMH4, DDX10, DCAF11, ALK, ATP1B4, MST1R, FHOD3, PBX1, KDM1B, CABP2, DHX29, PRR36, C3, PPIP5K1, SPATA31A6, STAT3, KCNH8, KTN1, LMNB1, NPHP4, ZFTA, CLIP1, CROCC2, KDM2A, CPSF1, ARHGAP31, DLC1, POLR3GL, EOMES, SMAD4, ADAMTSL3, KDM6B, SPDEF, SLIT1, CECR2, PREX1, NUDT16, DNAJC5B, WASHC2C, SOS2, FAM50A, KNSTRN, RANGAP1, PIK3R4, FOSL2, CEP170, GRWD1, NGDN, NSD3, SMARCA4, YY1, ZNF142, PHF8, CDK13, TUT7, NUTM2D, NKX2-1, DUOX2, SHROOM2, NINL, RB1CC1, NPHP3, NFKB1, CASKIN1, ABCC1, PXDN, RBM33, C14orf93, NPAT, RIMBP3B, NCOR1, GEMIN5, KIAA1210, CARD14, ZRANB1, AFAP1, FOXA2, RBBP5, MBNL2, HNRNPUL2, CPS1, ZNF777, MYT1L, TTBK1, TOM1, MSH6, ARNT2, CEMIP2, TTC21B, SKIC3, CCDC144A, HIRA, NUDT21, MITF, HIF1A, PLEKHG3, CEBPB, ZMYM3, RAD54L2, RSPH4A, CFAP70, RRBP1, ADGRL1, FANCD2, ORAI2, PTCH1, RERE, PBX3, WAPL, TOP2A, PAK3, LTBP4, DDX17, EZH1, PANK3, CHD8, ITSN1, IFT140, RICTOR, ASCL1, UBTF, FOXO3, NME2, NPM1, FBLN2, ELAVL1, SMC1A, PROSER2, FYB1, CHGA, HDAC3, SETBP1, DNMT1, CSTF2T, GLI2, NUTM2G, KIAA0586, RELA, BTBD8, YBX1, MET, P3H3, GPATCH8, ANKRD36B, THEMIS, RUNX3, PLB1, ZNF608, FMR1, KDM5B, AHDC1, EZH2, JUN, RNF17, CREBBP, MXI1, GREB1, SLC52A1, CABP1, HSPA5, DRC8, MARF1, MAST1, HDGFL2, GAPVD1, STK26, BCOR, EHBP1L1, SIPA1L2, ERICH3, TNIK, KNDC1, MBD5, FMN2, KLF4, SIN3A, TRIM52, NBPF1, GPRASP1, ESF1, CUX2, ADAMTS13, U2AF2, NKTR, ARHGAP23, CCDC141, DIP2C, PDX1, CPSF3, TRH, NCKAP5L, MYO5C, TXNDC2, FGD5, PLEKHD1, CCDC88B, PTPN23, MYO3A, CFTR, SLIT3, ABCA8, DGCR8, PBRM1, MAFK, BAZ1A, PRDM2, TMEM94, LRRC59, INO80, CNTLN, PCGF6, PPARG, TECPR2, FANCA, SMAD3, TULP4, ADCY10, DNAJC5, IRF3, NLRP1, ADGRB1, SETD1B, TARBP1, POLR1A, ADGRB2, ZFYVE9, ABCC2, LRRIQ1, UGGT2, PLXNC1, EEA1, CADPS, SCAF1, SAP30, ADGB, ZFYVE16, KCNA6, CARD11, USP19, KIF21A, SAMD9L, CARMIL1, ITGAE, NCOA3, SYNM, KIF1B, PREX2, EBF1, PLEKHG1, NBPF8, PPRC1, NRXN3, WASL, ANKRD26, ARHGAP35, HNRNPM, TMC1, MYOD1, ZNF326, KIF21B, SAMD9, CEP170B, POGZ, KIF15, HDAC6, CC2D2A, NACAD, ANKRD30B, DISP3, HNRNPD, AKAP12, SPAG9, EIF3A, PUS7, PIK3C2G, ACE, MYC, ABTB2, ALS2, BLTP3B, ZNF518A, PLCH2, PTPRM, TONSL, KDM5A, GRIN2A, DENND4B, PRG4, TCF4, MLH3, NCAPD3, HAP1, KANK4, POLA1, UNC13A, ABCC3, VPS8, CPSF6, XIRP1, ARID3C, ZNF598, COG3, ROCK1, KDM4F, GATA6, PRDM15, RIMS2, VWDE, PSME1, RAPGEF3, BATF, ATXN2, SUPT5H, ABCC8, CEP152, MAPKBP1, VGF, NALCN, ADAMTS12, PRAM1, LMTK2, FUS, KIDINS220, HSPA1L, HNRNPC, ABCA6, DAPK1, TSPOAP1, MAGI3, FAM9A, SENP3, SYNJ2, ASF1A, BICRA, XBP1, CAMSAP1, CADPS2, LIN28A, GTF2F1, LAMC3, BRD4, NFYA, GGT6, SCAPER, SETD5, NR5A2, BCORL1, CD109, EPRS1, TP53, ABCA9, PTPRT, GATA3, ROBO2, YEATS2, NUTM2F, PKD2, KIF13A, STAC3, CUL7, CFAP43, FOXD1, SPATA31E1, BLTP3A, UNC13B, ZNF750, MYOM3, TEAD1, FOXM1, SHOC1, ZNF692, CHD1, PDS5B, CD163L1, CARMIL2, ATF3, PIAS1, NRBF2, CEBPA, SYCP2, SLC4A1AP, CCDC7, URB2, TTC21A, SLC24A1, AMOTL2, FBXO41, IGF1R, SIGLEC1, ADGRB3, MRC2, ZNF316, PMFBP1, ATP7B, APLP2, ARHGEF10, PPP6R1, CCDC61, ZBTB4, CEP164, GATA4, GOLGA3, CLTCL1, A2M, TRAPPC8, MROH1, ST20-MTHFS, TUT4, NR2F1, POLR2A, USF2, ATP7A, HDAC1, KIF20B, USP54, LIN28B, CNBP, CDCA8, EGLN2, UGGT1, CCDC180, KRT28, SLC12A5, KANK1, TMEM132E, MROH2B, HDAC2, NR2F2, POGK, KLF5, EDC4, TCF12, NSD2, STAG1, RSF1, ANKRD50, USF1, CHIC2, LTK, SHANK2, IQGAP2, GATA2, TRIM41, OSCAR, IQGAP1, SIRT1, SETDB1, IFT172, CBX3, PRAG1, JUNB, NRK, HMGXB3, CDX2, THOC2, GCC2, CERK, PIK3C2B, KIF27, QRICH2, PHLDB1, TRIM28, ARHGAP5, SRPK2, ADGRF5, NAIP, SALL4, ARAP1, NUP160, ADGRL2, KATNIP, SPATA31A3, SUZ12, UBR1, OTX2, ARHGEF40, TET3, CCER1, ATP10A, EIF4G2, C19orf44, RCOR1, BIVM-ERCC5, TEX14, MPHOSPH9, HFM1, MOV10, EID1, BHLHE40, WASHC2A, PLEKHH2, NEXMIF, CHD7, SOX17, FAM135A, RBM10, CCNB3, IQSEC2, LRRC9, RGL3, FAM135B, SYNJ1, FIP1L1, CNGB1, TIAM1, RPRD2, ERCC6L2, TRIM26, CFDP1, TCF7L2, CYB5R5, TRO, ROCK2, NRXN1, SLC26A8, SOX2, FOXH1, POLR3A, FOXA1, SSB, FMN1, USP31, ERCC6, KDM5D, MAP3K4, CBX2, ZC3H11A, ABCC9, SAFB2, CLASP1, CPSF7, ASXL2, SSH2, ACIN1, CTTNBP2, ARHGEF28, CHMP7, WDR97, ARNT, EWSR1, COL16A1, DHX57, HNRNPA1, AR, PCF11, HSPA2, MTUS2, CLSPN, NWD1, MADD, PRX, EGR1, DMRT2, NOS1, PLPPR3, NLRP6, TBX22, AKNA, TRPM1, TFAP2C, FRMPD1, RUNX1, TSPY4, NIPBL, MYO5B, ZMYM4, LRPPRC, TDRD9, CDC42BPB, POU5F1, CFAP74, ESR1, ARRB1, CTCF, FOXP1, RAPGEF2, DIPK1C, TP63, HECW1, TERF2IP, ZNF644, NEO1, NCOR2, ABCC10, FYCO1, RTCB, EVC2, ZC3H7B, PABPN1, MYOM1, SCAF11, LMTK3, PTPRU, RIMS1, SUPT6H, ABCA3

Column: mmc4.xlsx-MAFA-AS1-Interactor2
Caption: Supplementary 4
Genes (264): NFKB1, JUNB, NIPBL, HSF1, EFTUD2, NANOG, HCFC1, SMARCA4, EGLN2, NR5A2, CBX8, PBX3, TCF12, TBXT, SMAD3, ATF2, TEAD4, EGR2, JUND, KDM1B, RXRA, CTBP2, GATA6, BCL6, HDAC8, ATOH1, CTCF, HAND1, E2F1, ZBED4, CEBPD, FOXK1, CDK6, RELA, CBX3, RBBP5, SAP30, OTX2, PSIP1, GABPA, SP4, TSHZ1, HDAC1, FOXH1, NR4A1, STAG1, ARID3A, GRWD1, TP53, PAX5, SMARCC1, UBTF, NRF1, TAL1, MBD3, CUX1, BUD13, USF1, SNAI2, MAFK, CHD1, PGR, HIRA, ZNF598, NFATC1, ZBTB17, NFYA, MAX, ERCC6, CHD7, GATA1, CASP1, KAT5, HIF1A, CBX5, CDX2, EED, ESR2, NFAT5, PML, RUNX1, ARNT2, E2F7, ZNF384, KLF1, EOMES, EZH2, ZNF143, TFAP2C, KDM5B, EP300, MAFF, KLF4, CHD2, CTCFL, ZC3H8, AR, GTF2F1, ASCL1, PCGF2, SPDEF, SMARCB1, RFX7, ASCL2, KLF9, SUZ12, AGO1, MBD2, TRIM28, HNF4A, SPI1, MYOD1, SMC3, GATA3, CCNT2, RB1, KLF5, ZNF263, TBP, FOXA2, SRF, FOXM1, HNF1B, RNF2, CENPA, ASF1A, TCFL5, FOXA1, KDM4A, DDX5, ERG, RLF, PRPF8, SMARCC2, PHF8, MXI1, CBX6, ZKSCAN1, SUMO2, IRF1, ZMIZ1, CEBPA, ESR1, RFX5, U2AF2, MAZ, POU5F1, SIN3A, POLR2A, CBX7, SOX2, WRNIP1, HEY1, SIRT6, ATF3, STAT5A, TAF15, GATA2, ETV1, HOXA4, HINFP, BACH1, ZNF552, SMC1A, HOXA6, NR2F2, BCOR, ZNF83, CREB3L2, NR1H3, CHD8, GREB1, EIF4A3, RAD21, YY1, NFIC, HNRNPA2B1, SIX5, JUN, CSNK2A1, NR1H2, FAM120A, RUNX1T1, SMC4, MED12, POLR1A, RUNX3, E2F4, ARRB1, GLI2, CDK8, YBX1, NSD2, TAF1, CHD4, SP1, SMAD4, RING1, TCF7L2, CREB1, E2F6, BCL3, RUNX2, KDM1A, NRIP1, ZBTB7A, HMGN3, EZH1, BHLHE40, BRD4, DEK, ZC3H11A, FOSL1, HOXA5, EBF1, FOSL2, STAT1, BRCA1, CEBPZ, SMAD2, HES4, ELK1, MED1, EGR1, LEF1, TP63, MYC, TP73, RCOR1, SMAD1, ZBTB24, REST, FOXD2, STAT4, TBL1XR1, NFE2, USF2, TCF3, STAT3, CEBPB, XBP1, CREBBP, BMI1, ZEB1, HDAC2, NR3C1, TCF4, RFX2, SRSF1, SUPV3L1, E2F3, SETDB1, FOXP2, ELF1, ID1, ATF1, NCOR1, KDM5A, U2AF1, FOS, HDAC6, POU2F2, GATA4, ARNT

Column: mmc1.xlsx-Up-Gene; mmc1.xlsx-Up-Unnamed_9; mmc1.xlsx-Up-Unnamed_10
Caption: among which 35 and 74 were up-regulated and 122 and 174 were down-regulated, respectively (**Supplementary 1**)  Supplementary 1
Genes (24): SEC14L3, GLYATL2, NYX, MS4A4A, DACT1, L1CAM, MAP7D2, FOXQ1, DIPK2B, IL31RA, ADAMTS3, EGR3, PLEKHG1, HEPH, FAM89A, HRH4, CYP19A1, SPAG6, DLC1, DDIT4L, AHSP, ACKR1, SIGLEC12, CTSE

Column: mmc1.xlsx-Down-Gene; mmc1.xlsx-Down-Unnamed_9; mmc1.xlsx-Down-Unnamed_10
Caption: among which 35 and 74 were up-regulated and 122 and 174 were down-regulated, respectively (**Supplementary 1**)  Supplementary 1
Genes (66): ENHO, EIF1AY, RPS4Y2, HLA-F, ZDHHC1, RPS4Y1, HRK, ZFY, ZBTB16, UTY, ZNF703, PRSS33, RAPH1, PNMA5, MBOAT7, USP9Y, IGFBP2, NRXN1, SLC1A7, TFF3, PTGDS, FOLR3, NEURL1, TNNT1, TEX101, GPAT2, DUSP4, COL13A1, DISP2, NLGN4Y, LCNL1, TMSB4Y, COLEC12, THBS1, SDS, CRYBB2, OLFM1, AJAP1, LIM2, ATOH8, PER1, MAPK10, PID1, KDM5D, TPPP3, DGKK, HES6, KLRC2, TAMALIN, CACNG6, LGR6, EXOC3L1, BCAM, LYPD2, TUBB2A, SFTPD, DDX3Y, PTGDR2, METRNL, SULT1E1, CCL23, FAM167B, CLIC3, LYNX1, TNNI3, FIGN

Column: mmc1.xlsx-total_lnc-Unnamed_0; mmc1.xlsx-Sheet1-SYMBOL
Caption: among which 35 and 74 were up-regulated and 122 and 174 were down-regulated, respectively (**Supplementary 1**)  Supplementary 1
Genes (90): PNMA5, TPPP3, LCNL1, ZDHHC1, EGR3, TNNT1, RPS4Y1, HEPH, CTSE, TFF3, TUBB2A, DGKK, TAMALIN, DACT1, TMSB4Y, SEC14L3, MAP7D2, ACKR1, SULT1E1, IGFBP2, BCAM, CACNG6, GLYATL2, DLC1, UTY, COLEC12, NYX, USP9Y, MAPK10, OLFM1, SDS, AHSP, DUSP4, RPS4Y2, L1CAM, NRXN1, FOXQ1, MBOAT7, PTGDR2, MS4A4A, SPAG6, FIGN, DDX3Y, HLA-F, PTGDS, PID1, PER1, GPAT2, ZFY, FOLR3, METRNL, CYP19A1, TNNI3, PLEKHG1, LIM2, DISP2, TEX101, LYNX1, HRH4, HRK, CCL23, CRYBB2, KLRC2, PRSS33, KDM5D, NLGN4Y, DDIT4L, EIF1AY, FAM89A, IL31RA, SFTPD, ATOH8, HES6, ZBTB16, RAPH1, ZNF703, NEURL1, COL13A1, LYPD2, THBS1, AJAP1, LGR6, SIGLEC12, FAM167B, ADAMTS3, ENHO, SLC1A7, CLIC3, EXOC3L1, DIPK2B
